Paper: PMC2360420
Gene lists read by software from the paper's tables and supplementary files (Rummagene). Names were converted to human gene symbols, whatever the organism studied; row order is not kept.

Column: 6603963a.nxml--Unnamed_0
Caption: of tumours positive for TIMP-2, TIMP-3, MMP-9, -11, -13 and -14, in fibroblastic cells (**Table 2**)  Number and percentage of positive cases of tumours for the different MMPs and TIMPs expressions, in tumour cells or fibroblastic cells, in the different cluster groupsMMP-7TCFCMICMMP-9MMP-11MMP-13MMP-14TIMP-1TIMP-2TIMP-3
Genes (7): TIMP3 TIMP1 MMP13 MMP7 MMP9 MMP2 MMP14
